Paper: PMC6358036
Gene lists read by software from the paper's tables and supplementary files (Rummagene). Names were converted to human gene symbols, whatever the organism studied; row order is not kept.

Column: nqy225_supplemental_file.docx-0-Nearest_gene
Caption: **Supplemental Figure 1**  Click here for additional data file
Genes (32): A1CF ABCG2 ACVR1B ACVR2A ATXN2 B3GNT4 BCO1 GCKR HLF HNF4G IGF1R INHBB INHBC MAF MLXIPL MUSTN1 NFAT5 NRXN2 OVOL1 PDZK1 PRKAG2 RREB1 SLC16A9 SLC17A1 SLC22A11 SLC23A1 SLC2A9 STC1 TMEM171 TRIM46 UBE2Q2 VEGFA
